Gene lists read by software from the paper's tables and supplementary files (Rummagene). Names were converted to human gene symbols, whatever the organism studied; row order is not kept.

Genes (12): ACOX1, CCL2, CD44, CD68, CPT1A, CSF1, FAS, IL6, PCK2, PPARGC1A, SCD, SREBF1
Column: 13293_2022_426_MOESM1_ESM.xlsx-Table_S1-Unnamed_1
Caption: RNA was extracted from homogenized frozen epididymal adipose and liver samples with the Maxwell® **1**  Additional file 1: Table S1. Primer sequences for quantitative PCR. Table S2. Strain-, genotype-, and strain by genotype effects in traits in each sex. Table S3. Strain-, genotype-, and strain by genotype effects in eWAT mRNA expression in each sex. Table S4. Strain-, genotype-, and strain by genotype effects in hepatic mRNA expression in each sex

Genes (11): ACOX1, CCL2, CD44, CPT1A, FAS, FBP1, IL6, PCK2, PPARGC1A, SCD, SREBF1
Column: 13293_2022_426_MOESM1_ESM.xlsx-Table_S4-Table_S4_Strain-_genotype-_and_strain_by_genotype_effects_in_hepatic_mRNA_expression_in_each_sex

Paper: PMC8996418
